Paper: PMC10313850
Gene lists read by software from the paper's tables and supplementary files (Rummagene). Names were converted to human gene symbols, whatever the organism studied; row order is not kept.

Column: 441_2023_3766_MOESM4_ESM.docx-0-Antigen
Caption: Membranes were blocked using 7.5% (w/v) non-fat dry milk in TBS-Tween (**1**)  Supplementary file4 (DOCX 15 KB)
Genes (9): ABCD3 ACOX1 CAT GAPDH GCG PEX14 PEX19 PEX3 SST
